Paper: PMC9461207
Gene lists read by software from the paper's tables and supplementary files (Rummagene). Names were converted to human gene symbols, whatever the organism studied; row order is not kept.

Column: 12920_2022_Article_1342.nxml--Gene-symbol; 12920_2022_1342_MOESM2_ESM.docx-0-Gene_symbol
Caption: (Fig. 5). D659E and P813R were the most common missense mutations in PLCB1. Q1377*, G**2**  The variant allele frequency (VAF) information of the representative mutations in patient original cervical cancer (F0) and cervical cancer PDX models (F2 and F3)F0PLCB1SNPKMT2DLRP1BNAV3TP53MKI67FAT1PKHD1L1SPAG17KIAA1109
Genes (10): PKHD1L1, LRP1B, PLCB1, TP53, NAV3, BLTP1, FAT1, MKI67, SPAG17, KMT2D
